Paper: PMC11547969
Source: Rummagene, which extracts columns of genes from supplementary tables. Genes are given as human symbols even where the study used another organism, and not in the table's order.

Column: mmc1.xlsx-TableS2-Table-S2_Different_genes_list_high_SD_vs_low_SD
Genes (287): AADAC, ABCA8, ABCC3, ABCD1, ACKR1, ACKR4, ACTG2, ADAM28, ADGRF1, ADH1A, ADH1C, AGR3, AKAP12, AKR1B10, AKR1C2, AKR1C3, ALB, ALDH1A1, ALDH3A1, ANG, ANKRD22, ANXA10, ANXA3, AQP5, ARL14, ASB4, ASCL2, B3GNT6, BCAS1, BCL11A, BPIFB1, C19orf33, C1orf116, C4BPB, C6orf58, C7, CA12, CA2, CA4, CAPN8, CAPN9, CAVIN2, CCL25, CCN2, CD55, CDH11, CDX1, CDX2, CEACAM5, CEACAM6, CEBPA, CEL, CEMIP, CFH, CFI, CHP2, CHRDL2, CLCA1, CLDN18, CLDN23, CLIC6, CNN1, COL10A1, CPA3, CR2, CRISP3, CTHRC1, CTSE, CXCL17, CXCL5, CXCL6, CXCL8, CXCR4, CYBRD1, CYP2C18, CYP2C9, CYP3A5, CYSTM1, DEFB1, DES, DHRS9, DIO2, DKK1, DNAJC12, DPEP1, DUSP4, ECRG4, EPHB2, EPS8L1, ERICH5, EYA2, F2RL1, F3, F5, FA2H, FABP6, FAM107B, FAM3B, FCGBP, FDCSP, FERMT2, FHL1, FLRT3, FNDC1, FOXA2, FOXA3, FOXQ1, FUT9, FXYD3, GABRP, GALNT5, GALNT6, GCNT3, GJA1, GKN1, GKN2, GP2, GPAT3, GPRC5B, GPX2, GPX8, GREM1, GULP1, HAS3, HEPACAM2, HGD, HPGD, HS3ST1, HSD17B2, HYAL1, IDH2, IL1R2, IL1RN, IQGAP2, IRAK3, ISG20, ITLN1, ITM2A, JCHAIN, KCNJ15, KCNK1, KDELR3, KLF2, KLF4, KLK11, KLK6, KLK7, KRT19, KRT6B, KRT7, KYNU, LAMA3, LAMB3, LAMC2, LCN2, LGALS4, LIPF, LIPH, LTF, LUM, LYPD6B, LYZ, MACROD1, MAL2, MEP1A, MGP, MLPH, MLXIPL, MMP1, MMP7, MRAP2, MSLN, MSMB, MSRB3, MUC1, MUC2, MUC4, MUCL3, MYBPC1, MYH11, MYLK, NEDD9, NMU, NOS2, NOX1, NQO1, NRTN, OLFM4, P3H2, PCDH7, PDGFC, PDK4, PELI2, PGC, PIGR, PIK3C2G, PLA2G2A, PLAAT2, PLAC8, PLLP, PLS1, PODXL2, PON3, PPP1R1B, PROM1, PRSS12, PSCA, PTGER2, PTGER4, PTGS2, PTPRR, QPRT, RAB27A, RAB27B, RASSF6, REEP6, REG4, RENBP, RNASE1, RNASE4, RNF128, S100P, SAMD9, SCEL, SCGB2A1, SCGB3A1, SCNN1A, SCRG1, SDR16C5, SERPINA1, SERPINA3, SERPINA5, SERPINB2, SERPINB5, SFRP4, SFTA2, SGK1, SLAIN1, SLC26A9, SLC2A10, SLC44A4, SLC4A4, SLC6A14, SLPI, SOSTDC1, SPAG16, SPARCL1, SPDEF, SPINK1, SPINK4, SPINK5, SPP1, SPTSSB, SST, ST6GALNAC1, SULT1C2, SYNM, SYNPO2, SYT13, TACSTD2, TCIM, TCN1, TESC, TFCP2L1, TFF1, TFF2, TFPI2, THBS1, TM4SF1, TM4SF4, TMEM163, TMEM74B, TMPRSS3, TMT1A, TRNP1, TSPAN1, TSPAN8, TYRP1, UGT2B15, UNC93A, UPK1B, VILL, VNN1, VSIG1, VSIG2, YBX2, ZIC2
